Gene lists read by software from the paper's tables and supplementary files (Rummagene). Names were converted to human gene symbols, whatever the organism studied; row order is not kept.

Genes (14): PSMD1, RPS25, RPS19, RPS21, RPS13, RPS24, RPS26, RPS16, RPS20, RPS5, RPS18, RPS15, RPS17, RPS23
Column: VOX-121-1290-s002.docx-0-Unnamed_0

Paper: PMC13563490
